Paper: PMC8435853
Source: Rummagene, which extracts columns of genes from supplementary tables. Genes are given as human symbols even where the study used another organism, and not in the table's order.

Column: Data_Sheet_3.CSV--miRNA
Caption: of proteins in the regulatory network was performed (K-M, P < 0.05) (Supplementary Tables 1–**3**)  Click here for additional data file
Genes (1221): TRIM13, ACTR6, ACIN1, HADH, THUMPD2, ZFTA, OASL, RNF24, PAX8, ABCA8, TCAF1, MACROD2, APBA1, SEMA3G, ABCB6, GPR162, MZT1, PALMD, ZNF133, CLK3, SNRPB, MAPRE1, ZNF622, DCTN2, GYS2, CNPPD1, SLC20A2, RACGAP1, DNAJC22, RWDD2B, RARS1, IFNAR1, GRAMD1C, TPCN2, GRK5, ERG, RNASEH2B, PIGU, TOMM20, RNF10, EXO1, C15orf40, ANO1, PTPDC1, CASC3, TMEM131L, RAB8A, ENTPD5, PEX3, KCNE3, BCKDK, IBTK, SLC25A25, PLPP6, SNU13, LUC7L3, ABTB2, FLT4, TAPBPL, PHKA1, SEC14L4, USH2A, PID1, HACD3, C14orf93, BAG6, PLCB1, ZNF584, NPEPL1, SAFB2, ETS2, ARPC3, VPS33B, UTP14A, OAF, RNF152, SLC31A1, MLST8, STEAP4, TMEM116, XDH, JPT1, AGXT2, TIPIN, DNASE1L3, CCT2, MSMO1, CGNL1, ZNF764, MRPS21, LTBP2, VPS28, ALDH3B1, MOGAT2, HINFP, SLC2A10, TRMT1, CPN2, SEC24B, C6, ADGRF5, TBCC, RDH5, LHFPL2, TMCC1, TSLIG3B, ABHD13, VDAC2, DTNA, PDSS2, EIF2S3, NOL8, CMPK1, GLRX5, GABARAPL1, SRSF7, CCT4, SUB1, KCNJ8, ZBED8, USHBP1, HNRNPA1, RNF170, AMFR, THOC5, ALDOA, APLNR, C19orf53, HYAL1, CBLN1, CYP2B6, HOMER2, PA2G4, CLTA, SULT2A1, TUBB, PPP1R16B, RUNDC3B, UGT2B10, HECTD1, ABCB11, CD34, TEDC2, UBTD1, AK3, ESPN, EIF3D, KHDC4, ZXDA, DUSP7, INTS4, CLU, ISM1, MYCT1, PML, PHF21A, SEC14L2, TACC3, SMAD1, HSF1, YAE1, SGK2, SLC39A14, COG2, LETMD1, RALY, SYNE1, FKBP11, SNRPB2, PET117, ETV5, CYP4A22, ATF4, PRPF3, YBX1, SHCBP1, NGFR, TAT, ATAD5, MTBP, ZDHHC7, SOX6, SLC27A2, PMS1, CCDC59, LIN9, SLCO2B1, TKT, ECHS1, AZGP1, CEP70, CSTF3, ACAD8, PLPP3, SH3BP5L, EPHA1, VPS72, NFE2L3, TDG, STON2, PPP2CB, SNED1, PPHLN1, PGAP3, NAPB, TRIM65, BCL6B, ELN, TTC7B, DENND11, LEAP2, CPED1, SP110, XRCC6, SMN2, BRD9, NDRG1, MITD1, VPS16, RNF145, UBAP2, PHLDA3, INO80C, AKR1D1, OTUD3, TDO2, CCDC80, DUSP1, POU2F1, IYD, ETFDH, DHTKD1, AP5Z1, FAXDC2, MPDZ, SULF2, ESR1, PES1, STK38, XPOT, KIAA1671, EEF1E1, KLF12, DDX54, CENPA, SOX7, RBPMS2, NTAN1, SSR1, GCNT2, PGM5, PRR3, ACO1, TUBD1, FAM107A, JRKL, PUS1, BMERB1, POGLUT1, MED15, FYB2, SETDB1, DIPK2B, GHR, JAM2, FBP1, SNRPC, TROAP, FTSJ1, LARP1B, TTK, SMIM19, RNF144B, CDH5, ALCAM, PLPBP, TBC1D30, COL18A1, TIMM50, COL15A1, NOS3, AMDHD1, DIO1, TMEM18, MLIP, SHROOM4, NAP1L5, FAS, RCC2, PCCB, FBLN5, MED20, VPS35, NVL, FAM117B, THOC3, KHNYN, LRTOMT, VPS45, DCAF5, ZNF692, WDR70, ATAD3B, NUCLEOLIN, TICRR, FUNDC2, CYP8B1, TMEM254, CTH, TTC8, STEAP3, PTTG1, ZFC3H1, CRPPA, CDO1, ZHX3, MRS2, PHLDB2, EFTUD2, CFL2, MIS18A, GPRIN1, ZBTB35, BRAP, CRIP2, KPNA1, PIGG, PGRMC1, TMEM50B, APOLD1, FAT4, G6PC1, PTP4A1, SNAPC1, GLDC, CYP4A11, USP47, SLC22A7, ANLN, SQSTM1, SCN4B, CCT7, ATAT1, CENPL, GPC4, RAD51, ABI3, PCK2, SH2B3, SHANK3, ARHGAP33, TPM3, SUPT3H, EPB41L4B, SLC22A25, FAM110A, PYGO2, ZMAT3, TTPAL, C8B, CRNKL1, ESAM, CYB5A, PAFAH1B3, A1BG, KDR, CEP72, KIF13B, CHTF18, ADRB2, CCNC, CLOCK, CCT5, TCF4, EPHB4, LAMP2, PI4K2B, ADRA1A, DNASE1, RBM3, MFSD1, ANAPC1, CALCRL, ZCCHC24, MASP1, CDC25B, NUDT12, SPARCL1, IDI1, PARPBP, NABP2, STK3, WNK3, CENPN, RHOJ, SCARF1, DECR1, KLKB1, AQP1, STXBP4, LDB2, PGRMC2, SCLY, CHEK1, GGPS1, GPR4, ALAD, PINK1, DDX1, NECTIN3, PCYOX1, ADGRL4, SFPQ, SLC41A2, PLCXD2, GPATCH1, SRD5A2, TXNRD1, ABCG8, EXOSC8, LAMP1, RPL8, ABHD2, FZD4, BRI3BP, SUPT20H, HPGD, SORBS2, TRIM5, BOLA1, NAAA, MTARC2, ZC2HC1A, CCDC137, ZNHIT3, VPS37D, BCKDHB, ALDH9A1, ANKRD28, SERPINB1, GALNT2, SLC30A1, GSTK1, TEK, ITPA, MSI2, PCCA, SYNPO, MBL2, CYP2U1, RAD1, BSN, TTC27, JAZF1, ARHGEF39, GFRA2, CBR4, TRAM2, SMARCA2, SERPINA5, SIRT7, LRATD2, UGP2, ING3, PANK1, VAV2, PRXL2A, KANK3, C8A, ARL15, NRCAM, FCGRT, LRRC8D, MIMS2, SOX12, BDH1, ZNF207, GGCX, CXCL12, CBX2, SRR, EID1, ABAT, TRABD2B, ACSL1, PTK2B, ECHDC2, AGXT, CLYBL, BZW2, FABP4, AURKB, ENTPD8, HDDC2, OLFM2, PPP4R2, ACSM2A, ALB, CPEB3, SPRY1, RACK1, LRRC8A, CLDN14, TUFT1, B4GALT3, MRPL9, OSBPL6, PODXL, ACYP1, ANP32E, DCAF11, SFXN2, KIF11, ERGIC1, IGFBP5, RSL24D1, ADK, EIF3B, U2SURP, GLYATL1, ACAA2, LYSMD1, ANGPT2, NUP37, MYO7A, RIT1, BTF3L4, HNRNPU, SMARCD1, ZBTB47, MRTO4, PLA2G12A, PRDX3, CHPT1, A1CF, SPRYD4, FDX1, ABCB4, TM2D2, SESN1, PUS7L, NQO1, OTC, CGREF1, ZNF195, PI4KB, GADD45A, DCPH1, PHB1, TF, RPS7, CPSF6, PDCL3, ARHGEF15, INSIG1, RPS2, NOL10, PALD1, MPV17, CREB5, GPD1L, GSTZ1, NAV2, BACE2, GIMAP7, MCUR1, ANKZF1, BAK1, FYN, SYPL1, YTHDC2, SLC1A1, FLVCR1, THBD, HNF4A, KIF2C, INO80E, SLC25A6, BTF3, RNLS, MMAA, CYYR1, ATP13A3, CCT6A, RAP2C, GCN1, IGF2BP2, KPNA2, MACF1, ACBD4, PGAP2, NUP107, ELOVL5, ABCC6, FBXO46, CSE1L, USP9X, RPLP0, TM4SF18, ADH1A, CENPE, LAMB2, ARRDC4, TMEM50A, CCL16, NAE1, SRF, CYP20A1, ZNF451, SLC39A8, HPS4, SNRPD1, RPS18, PLEKHG1, SREK1IP1, CAT, GPD1, SNRPA, CDC20, CBX8, ZNF506, NFYC, DNAH5, HMGA1, PWWP2A, E4F1, PGCKA1, ZNF792, PEX13, ZSWIM5, METAP1D, ATP6V1E1, KPNB1, GNAI2, GCDH, RPL4, DCUN1D5, SCAF4, TRIM35, SUGT1, POLR3K, CDT1, CIT, GPR153, WWC1, RECQL5, ATP6V0E2, TLK2, FAM149A, DTX1, NARS1, KCNB1, PDGFB, CNPY3, SFR1, LRP6, AKT2, LRRC59, RBM12B, ALDH8A1, KLF13, CCDC71L, DDX51, SMO, TGDS, RBPJ, PRR13, CD4, EDC3, HMCN2, SERPINA7, ZNF202, GOLM1, ALDH6A1, GLYCTK, GPLD1, CCDC6, PKM, PTGES3, ZRANB1, ACADM, NAT2, NFS1, SORL1, GIMAP8, SETD7, ZCCHC7, HADHB, CCDC28A, RALA, TRIP4, UGT2B15, THAP2, NUP93, IGFBP4, CTSZ, SULT1E1, PDGFRA, SLC11A1, ZBTB17, SUOX, HSD17B11, ERBB2, ZNF678, GEMIN8, KBTBD6, MRPL42, CCDC22, TM7SF3, CROT, TPD52L1, DEPDC7, AOPEP, AUTS2, UTP6, P2RX4, NPNT, NDRG3, MCRS1, NLE1, ACSM2B, SLC9B2, SLC6A1, NDRG2, KAT2B, TJAP1, MARCHF5, SLC25A15, UBE2I, MAP3K13, NUF2, EI24, CDC50B, TPD52L2, MTFMT, NPM1, NOL12, ALDH5A1, LIPG, LLPH, CENPM, HDAC6, HK2, UBE2O, ANKRD49, PSME3IP1, LPAR2, ITGA7, SLC35D1, SAMD4A, MRPS30, ZNF267, SCP2, BBOX1, CD5L, KIF18A, DUSP16, LAGE3, SUMO2, E2F6, TSPAN13, ROBO4, NSUN5, DPF2, FRK, ST7, SLC25A19, STK32C, NIPSNAP3A, LARP4B, PDE7B, C1R, EHMT2, SLC2A2, NAT9, ALDH1B1, GPR37, ZSCAN31, SHE, CAD, PLA2G5, NAP1L1, LIPA, PDIA5, GASK1B, MFF, SUPT6H, EPHX2, DCUN1D1, NACA, ZNF783, MED10, ARHGAP24, SH2D3C, SKA3, F7, MYD88, APRT, RNF125, ETS1, SCARB2, PRR11, TBC1D24, BMS1, ETNK2, TIPE1, SLC2A1, RBL1, NEURL1B, LMBR1, VLDLR, NETO2, MAF1, RIDA, SPATS2, GK5, CYP4F2, TAF1D, TTR, SGTB, ORC6, ATP5MC2, FANCI, AP2B1, COL21A1, GFRA1, SLC7A1, SLC17A4, SATB1, USP38, HNRNPUL2, PNPLA3, CLEC14A, RBCK1, DROSHA, ZNF320, ACAT1, CD93, CYP4V2, AGMO, BUB1, PAQR5, DTX4, TRIM16, BSG, RPL37, ACTR1B, F2, CPAP, ZNF485, STIP1, MPP7, ENPEP, APP, DUSP9, CHML, CCNB1, C7, SNRPF, STMN1, CYP2C8, LRRC3, LRRC20, F9, CCDC146, ZDHHC18, CTSO, SHPK, MTMR2, AATF, EME1, LRIG1, ZNF335, GATM, ABCC10, ZFP36L1, ENG, SLC16A2, GPD2, CENPW, CADM1, ATP8B4, CDK1, SFMBT1, ELK3, FRS3, PRPF19, USP49, TMT1A, TLR4, GTF3C3, CBX4, RDH11, PON3, PTMS, CIAPIN1, SDS, FBXO7, CNIH1, LGR4, G6PD, PRC1, RNF13, CMTM6, DYNLRB1, SHROOM2, FAM241B, GNAO1, IKBIP, UBAP2L, ZNF26, DPYS, PPP1CC, KANSL3, LSM2, ARHGEF6, DIAPH2, P2RY8, FAM20C, VPS37C, WBP1L, DDX27, ASNS, DGAT2, TSPAN12, CTHRC1, SACS, ZNF611, GNE, TGFBR2, TMPRSS3, CPT1A, GABRE, PRPF6, PLD6, GPER1, AGTRAP, MIIP, CBFA2T3, METTL2A, RPAP3, HSPA6, ADO, GZF1, OLFML2A, WDR33, RPL36A, HEBP1, FUT1, PHF1, SNRK, EHHADH, TCOF1, COX15, SLC16A3, DYNLL1, OFD1, ADH1B, NEDD1, CYP7B1, DBF4B, BROX, MAGI1, RAPGEF3, IL17RC, ATG4A, CKS2, DAAM2, PPP4R4, TMEM216, FLOT2, NUFIP1, ANKS3, CUL4B, CNOT2, EMP1, BLOC1S4, CD2AP, PTBP1, PRKCH, ZNF100, CIPC, CISH, TSPYL1, KANSL2, ABHD6, PRIM2, YARS1, EMCN, CA2, WASL, AR, DYRK2, GOT1, TRAPPC4, DDHD1, VEGFC, NOL11, RNPS1, SRSF3, WDR72, OIT3, TTC19, METTL14, ANKRD27, CPS1, AVPI1, MLF2, PIK3R4, ACADSB, MARCHF9, DRC8, ADCY9, PELP1, MIEN1, AQP9, TSPYL2, DTNBP1, TGFBR3, HSPG2, GSN, PROS1, RCAN1, NCAPG, ATP11C, LAMC3, HS3ST3B1, EDEM1, GFM1, TRIM55, ATG2A, DDX55, CACNA1C, SCNM1, PMPCB, PROX1, SLCO1B1, MRPS23, KCNN3, TSPAN18, ESM1, SNAI1, PRRG4, EIF3E, FRMD4B, VCF1, PCK1, WDR4, TIMM9, LARS2, THRSP, SLC25A13, ADM, DERA, SLC39A10, KIF23, IER3IP1, LPCAT1, SARAF, COPZ1, MYBL2, RAPGEF2, WDR75, NT5DC1, RYBP, TECPR2, PITPNM2, PDLIM2, PCSK6, CIZ1, SMYD5, SLCO2A1, SIAH2, MANEAL, TSN, SLC25A20, MRNIP, PTPRJ, RPRD1A, BCL10, KLF2, CNOT11, HMGCS2, EGFLAM, HECW2, F11R, EIF1, NEU1, JPT2, OAZ2, SDC1, CRY2, MRPL19, LONP2, ELFN1, HSD11B1, CYP4F3, CHORDC1, MAST3, NME1, SUCO, IFIT1, GPC6, AGPAT3, SINHCAF, ZNF124, PROSER1, HSBP1, RAB12, CACYBP, MFSD8, RAPGEF4, ORC2, MKS1, AARSD1, NARF, PRICKLE2, FXYD6, C1RL, BEX2, TADA2A, MAFB, PPID, FARSB, XYLB, EIF2S2, ENGASE, PTPN3, ECHDC1, SIRT3, SORBS3, ZFAT, MEF2C, FUNDC1, TRIM45, ZNF605, TAF1A, ZMYND8, THADA, SF3A2, KMO, AKT1, CLPX, GJA5, LPIN2, STX6, MRE11, PPP1R1A, ADARB1, SNX4, RPP14, GOLGA3, RPIA, TM4SF4, IGFBP3, GCNT3, ZNF431, PIK3R1, SEPTIN11, CCT3, IRF2, TFAP4, ANAPC7, ZNF117, ANKLE2, NAT10, SYNE3, UQCC6, ZNF669, SLC7A2, PPIF, UTP18, PDE3B, HMGCS1, TM6SF2, NYNRIN, HEG1, NCOA5, BKGD, DAB2IP, CHTOP, PPIH, FMO5, RAN, SCOC, TAPT1, KLF4, ILF2, CDC42BPB, ADAMTSL1, CALD1, ISOC1, SDC4, ERLIN2, PIK3R3, ADIPOR2, TUBA1C, TNPO1, ITGA9, MTARC1, SMPD1, METTL4, DCBLD1, S1PR1, CANX, COX18, DHODH, ARHGAP29, MGME1, AVPR1A, CTR9, INTS8, PGM1, GOLPH3L, SGK1, PFDN6, HIGD1A, ETFRF1, REPS2, BTNL9, NHERF2
